Paper: PMC11043393
Source: Rummagene, which extracts columns of genes from supplementary tables. Genes are given as human symbols even where the study used another organism, and not in the table's order.

Column: 41467_2024_47391_MOESM4_ESM.xlsx-Supplementary_Data_1-TF
Genes (71): ATF2, ATF3, ATF4, BACH1, CEBPB, CREM, CTCF, CTCFL, CUX1, E2F1, E2F6, E2F8, EGR1, ELF1, ELF4, ELK1, ESRRA, ETS1, FOSL1, FOXA1, FOXK2, GABPA, GATA1, GATA2, HES1, IRF1, IRF2, JUNB, JUND, LEF1, MAFF, MAFK, MAX, MEF2A, MEIS2, MITF, MXI1, MYC, NEUROD1, NFIC, NFYA, NFYB, NR2F1, NR2F2, NR3C1, NRF1, PKNOX1, POU5F1, REST, RFX5, RUNX1, SMAD5, SP1, SPI1, SREBF1, STAT1, TCF7, TCF7L2, TEAD4, USF1, USF2, YY1, ZBED1, ZBTB33, ZBTB7A, ZKSCAN1, ZNF143, ZNF263, ZNF274, ZNF282, ZNF384
